Paper: PMC13691153
Gene lists read by software from the paper's tables and supplementary files (Rummagene). Names were converted to human gene symbols, whatever the organism studied; row order is not kept.

Column: mmc10.xlsx-Table_S10-Table_S10_Humoral_immune_responses_of_autoantibodies_corresponding_to_spaceflight-associated_proteins
Genes (13): CAT, CD40LG, CIRBP, COL1A1, EGF, HSPA1A, IL10, IL2, IL33, MMP2, PECAM1, PTH, TTN
